Paper: PMC11232099
Source: Rummagene, which extracts columns of genes from supplementary tables. Genes are given as human symbols even where the study used another organism, and not in the table's order.

Column: pr4c00325.nxml-Table_2-assay
Genes (64): ADA AXIN1 CCL11 CCL13 CCL19 CCL2 CCL20 CCL23 CCL25 CCL28 CCL3 CCL4 CCL7 CCL8 CD244 CD274 CD40 CD5 CD6 CD8A CDCP1 CSF1 CST5 CX3CL1 CXCL1 CXCL10 CXCL11 CXCL5 CXCL6 CXCL8 CXCL9 DNER FGF19 GDNF HGF IFNG IL10 IL10RA IL10RB IL12B IL18 IL20RA IL33 IL6 IL7 KITLG LIF LIFR LTA MMP10 NTF3 OSM S100A12 SIRT2 STAMBP SULT1A1 TGFA TNF TNFRSF11B TNFRSF9 TNFSF10 TNFSF12 TNFSF14 VEGFA

Column: pr4c00325_si_001.pdf-0-Assay
Genes (13): ARTN IL13 IL17A IL17C IL2 IL2RB IL4 IL5 NGF NRTN SLAMF1 TNFSF11 TSLP
